Paper: PMC12275186
Source: Rummagene, which extracts columns of genes from supplementary tables. Genes are given as human symbols even where the study used another organism, and not in the table's order.

Column: BLOODA_ADV-2024-015734-mmc1.pdf-0-ACD
Genes (21): CALR ATRX ANKRD26 CHEK2 BRCA2 BCOR BLM CBL BRCA1 CDAN1 CSF3R BRCC3 ATM ATR ASXL2 BCORL1 CEBPA BRAF ASXL1 CREBBP ATG2B

Column: BLOODA_ADV-2024-015734-mmc1.pdf-0-CTC1
Genes (21): DKC1 FLT3 CTCF GATA2 ERCC6L2 ETV6 EZH2 KIT IDH2 KDM6A IRF1 JAK2 CUX1 GSKIP ETNK1 DNMT3A EP300 DDX41 DNAJC21 HRAS IDH1

Column: BLOODA_ADV-2024-015734-mmc1.pdf-0-KMT2A
Genes (21): PTPN11 MYC PARN RIT1 RPL11 RTEL1 PHF6 KMT2D PRPF8 MECOM RPL5 LIG4 PPM1D PTEN NRAS RAD21 MPL KRAS NF1 NPM1 MDM4

Column: BLOODA_ADV-2024-015734-mmc1.pdf-0-RUNX1
Genes (18): SF3B1 WT1 THPO U2AF1 SAMD9L STAG2 TINF2 SRP72 TP53 ZRSR2 SMC1A SAMD9 TET2 TERT SRSF2 SETBP1 SBDS SMC3

Column: BLOODA_ADV-2024-015734-mmc1.pdf-1-Antigen
Genes (8): CD34 KIT CD4 FCGR1A CD36 NCAM1 PTPRC ANPEP
